Source: Rummagene, which extracts columns of genes from supplementary tables. Genes are given as human symbols even where the study used another organism, and not in the table's order.

Genes (8): IL17A CX3CL1 CXCL10 IL2 IL10 IL13 IL6 IL4
Column: fsoa-04-346.nxml-Table_1-Biomarker
Caption: biomarkers are illustrated in Figure 5, and the best biomarkers combinations are provided in **Table 3**  Combinations of three biomarkers ordered in decreasing predictive powerIL-17AIL-10IP-10CX3CL1IFN-γIL-12p70TNFαIFN-α2IL-6sCD40LIL-4

Genes (6): CX3CL1 IL17A CXCL10 IL6 IL13 IL10
Column: fsoa-04-346.nxml-Table_2-Biomarker_1

Genes (5): IL6 IL17A IL13 CXCL10 IL10
Column: fsoa-04-346.nxml-Table_3-Biomarker_1

Genes (6): IL4 CXCL10 IL6 IL10 CX3CL1 IL17A
Column: fsoa-04-346.nxml-Table_3-Biomarker_2

Paper: PMC6234460
